Paper: PMC9301876 (part 2 of 5)
Source: Rummagene, which extracts columns of genes from supplementary tables. Genes are given as human symbols even where the study used another organism, and not in the table's order.

Column: mmc2.xlsx-Immune_cell_cluster-Dataset_S1_Markers_of_non-immune_cell_clusters_from_12_samples_Related_to_Figure_1
Genes (722): PEBP1, ACAA2, CBR1, PLAAT4, MT-ND4, KIF21A, SELENOM, SON, SLC25A5, YBX3, LCP1, TUFM, TACC1, SERPINB6, VEGFA, IFITM3, RTL8C, IFI30, RHOC, CNN3, SCAF11, MT-ND1, BPTF, PRRC2C, WIPI2, NFIC, GSN, ATP6AP2, SDHC, IFITM2, REXO2, SCP2, PPP2R5C, NCOA7, TSC22D1, HLA-DPB1, CRYAB, MGAT4B, EPS8, KRT18, EIF4EBP2, PLEKHJ1, PLCG2, TIMP3, HIGD2A, HSPE1, LAMTOR1, FOS, SERF2, RPL37A, OGDHL, TCF25, ATRX, NIPSNAP2, NDUFB5, TMBIM6, LRPAP1, PIM3, ARPC2, LAPTM4A, EPCAM, CAV2, PRDX6, STK17A, TFCP2L1, MCL1, MDH2, ATP1B1, LMNA, KLK1, CHCHD2, FNBP1L, UHMK1, DAB2, ATP6V1A, RPL31, HADHA, UQCRC2, PPDPF, HLA-DRA, MIF, WDR83OS, TMEM230, PDCD4, PABPC1, CTNNA1, ITGA6, CLU, CYSTM1, CHPT1, GABARAPL2, RPS6, NKTR, NDUFB10, SLC16A7, PPIA, EIF5B, ATP5F1B, CNIH4, ATP6V0D2, PSMB2, COX7C, C18orf32, SLC25A3, ATP5F1C, REEP5, IL6ST, LAMP2, NDUFS7, ACAT1, BCLAF1, RTN4, SLC25A39, KGD4, COX20, TYMP, CAPNS1, EIF1AX, ANKRD11, PCCA, FAM133B, LIMS1, GMFG, ARLN, S100A10, MT-CYB, CHCHD10, RHOA, SCARB2, COPS9, ATP5MC3, INSR, IRF1, TUBB, BOD1L1, MT-CO3, NPC2, VEGFB, PNRC1, DECR1, DYNC1I2, UBB, NDUFB1, CD44, TBCA, COX4I1, CANX, DYNLL1, CKB, FAM162A, SAT1, RAB13, VDAC2, TMEM14B, SRGN, ATOX1, CIRBP, ADGRF5, PTTG1IP, PVALB, TOMM7, ARF1, AKAP13, NDUFV2, GSTO1, ATP5F1A, ACADM, KRT8, CAPZA2, SNRPE, SLC35F5, NDUFA12, GCC2, RWDD1, HMGN3, MRPL51, JUNB, ARPC1B, CD59, COX7A2, BST2, ARPC1A, FAM120A, MRFAP1, PGRMC1, CISD1, GABARAPL1, ZRANB2, S100A13, TBC1D14, MT-CO2, RBX1, HLA-DPA1, METRNL, CDH16, MT-ND3, SUMO1, SRI, SDHA, TMEM59, LRRFIP1, COX5B, MSI2, VPS28, NFIB, MICOS10, NME2, MRPL43, TUBB4B, SYNE2, ARPC5, GINM1, CRIM1, CD81, CALD1, C12orf75, LGMN, SH3BGRL3, RRAGD, NDUFC2, OCIAD2, NDUFA1, ACADVL, MGST3, TMEM101, RPL7A, CMBL, MYO6, PSMB5, HLA-C, SBDS, SF3B6, YBX1, FTL, TKT, OSBPL1A, AQP6, SF1, CTDSPL, COX6A1, SDC4, NNT, MAN2A1, SUCLG1, SEPTIN11, COX5A, SSR4, ATP6V1G1, GPX4, SNX3, PRDX5, PTMA, SPCS3, ATP5MG, CD63, PTMS, PFDN5, NDUFS4, ZFP36L2, UQCRFS1, TAPBP, NDUFB8, CTSS, TLE5, RDX, HACD3, CA12, CHMP5, NFIA, SLC25A6, SCIN, MRPL33, MPC1, SLC18A2, SUMO2, VIM, NDUFA9, MRPS21, ANAPC16, CYFIP2, DSTN, SDHB, IER2, PPIC, HINT1, DYNLRB1, KIAA1191, CALM2, RPL5, PPP1R14B, CFLAR, SLIRP, PDHA1, ISCU, NCOR1, GPI, MUC1, ARMCX3, BLOC1S1, PNN, GOLGA4, NDUFA13, MGST2, COXFA4, CYB5R3, ATP6V1F, COX17, TUT4, CRYL1, FIS1, C1QBP, ECI1, VDAC1, MT1X, TPI1, DDX24, SNU13, ADI1, HNRNPH1, YWHAE, HNRNPU, ATP6V1E1, ACSL1, COX7B, APP, NDUFA11, LGALS3BP, CD151, ARHGDIB, RPS13, NDUFS8, ITM2B, PRP4K, SRRM2, VAPA, NDUFC1, DUT, S100A11, PRDX3, GOLM1, KMT2A, ATRAID, COX8A, VPS13C, UBL3, RPS28, HLA-F, SMCHD1, COMMD6, H3-3B, H3-3A, GRN, COA3, SLC25A4, NACA, ELOB, BTF3, SKP1, EEF1A1, ATP5PD, CTTN, ECH1, PGK1, TXNDC5, NR3C1, DYNLT3, SLC44A1, MBNL1, NDUFB6, ECI2, HERPUD1, FNIP2, RPS27L, NDUFA2, SNRPG, ATP5PF, CPEB4, GHITM, KLF6, RCN2, SDHD, MYL6, ARL1, ASH1L, HSP90AB1, PSMA2, S100A4, CPNE3, NDUFA3, ATP5ME, CYB5A, ECHS1, PLPP3, ATP5IF1, DEFB1, CRTAP, MORF4L1, TMEM213, ESRRA, NDUFAF3, PSMB3, MT-ATP6, BEX3, NDUFS2, SEC11A, RPL7, ST3GAL4, NDUFB11, SNRPN, METTL9, FNDC3B, NDUFB2, FKBP1A, PLEKHA1, ARGLU1, COL6A1, ACO2, NDUFB7, TRA2B, DST, CCNI, PPFIBP1, N4BP2L2, MICOS13, GADD45GIP1, CIAO2B, NDUFA5, PRDX2, ATP6V0C, MRPL34, CCND1, ARHGAP29, NDUFA10, SRP9, ATP5MJ, SYPL1, SDF2L1, UQCRQ, COPRS, DDT, PHB1, H1-10, RBM39, HLA-B, NUCKS1, ARL5A, GPNMB, ANAPC11, IMPA2, CD46, ATP6V0E1, ATP5F1D, AKAP9, TBC1D1, NENF, FXYD2, IER3IP1, SPTBN1, NDUFS1, TRIM2, GTF2I, NDUFS6, PSMD8, RPL23, RPS17, NUPR1, PTGER3, PRDX4, ITM2C, RPS20, NDUFA8, MRPL41, FKBP11, KMT2E, LGALS3, EIF3H, SOD1, TAF1D, NFE2L1, MOB1B, RESF1, JUND, CHD2, SELENOP, COBLL1, EID1, UQCRH, CYCS, RAC1, TXNDC17, HLA-A, BRI3, RPL9, UQCRC1, TMEM14C, NARS1, PCBD1, NEDD4L, LAMTOR5, SELENOW, WSB1, YWHAQ, CTSA, SPP1, SLC5A3, TSPAN5, GAPDH, DBI, NDUFS3, ATP5MC2, ATP6V0A4, SAP18, CTSL, ARL6IP1, MT-ND4L, SMIM26, AIG1, CD164, ESD, SRP14, EIF4B, GNG11, SULT1C2, GPBP1, SERINC1, RNASEK, TIMM13, BCAP31, RSRP1, KDELR1, RNF213, ATP5MC1, ZNF207, PSMB9, TMEM141, CAPN2, NDUFB9, BACE2, SPPL2A, FABP3, GADD45A, CD9, CCNL1, UQCR11, ASAH1, COX14, GUK1, CYBA, RAB5C, GSTP1, ARHGAP18, LITAF, COX6C, STK4, PKM, TMEM219, CEBPD, NDFIP1, ALKBH7, GLRX5, ETFB, OCIAD1, NPTN, ST13, ATP5PB, HSP90AA1, TMEM147, BTG1, CA2, TNRC6B, PSMA7, SMDT1, UQCRB, SRSF7, MT-ND5, ITGB1, CPXM2, APOE, SEC11C, PRKAR1A, ATP6AP1, CSNK2B, SERP1, IMMT, TXNIP, MPHOSPH8, MAL, TPM1, EMP3, RHEB, TXN, COX6B1, RNASET2, POLR2L, TPT1, ANKRD12, MRPS5, RAB11A, ATP5MK, UQCR10, PRCP, DDX3X, RNH1, CALM3, TSC22D3, RPL21, CYC1, GPX3, VPS29, HSBP1, LDHB, YWHAH, ATP5PO, MRPL20, XBP1, PSMC5, MZB1, GNG5, PRPF38B, DHRS7, TEX264, RBM25, MT-ND2, BTG2, IGFBP7, NDUFV1, PLAAT3, RBM47, CAMK2N1, ATP6V0B, FUS, MRPS24, IFI16, GOT1, CAMTA1, EML4, ALDH1A1, MACF1, UGCG, GRB2, TCEAL4, BAG1, ATP1A1, DSG2, CDC50A, TOMM6, RPS25, CHMP3, NUCB2, ATP5F1E, EMC7, EIF3K, PPARGC1A, HADHB, GAS6, APLP2, RPL8, COL6A2, ANXA11, LAMP1, NDUFA7, CD24, TMEM255A, NDUFS5, PGRMC2, NDUFA6, MYL12B, BSG, CST3, BNIP3, GNAS, SPARCL1, CXXC5, JUN, THSD7A, LSM3, STRAP, NCKAP1, FAM3C, CLTA, HSPD1, MMP24OS, NDUFB4, PSMB1, COX7A2L, POMP, PARK7, CTSD, MDH1, AHCYL1, IQGAP1, RPL22, AURKAIP1, TOMM20, ENO1, NDUFAB1, ATP5MF, MPC2, LAMB1, IDH2, CAT, PHPT1, PNISR, GLRX, SEC62, ANXA4, TMCO1, ATP6V1D, PLEKHB2, SLC3A1, MRPS6, PNKD, MT-CO1, HIPK2, NDUFB3, HSPB1, PPP2R1A, ADGRG1, PTPRC, LEPROT, BLVRB, TMEM123

Column: mmc2.xlsx-HLRCC-associated_RCC_cluster-Dataset_S1_Markers_of_non-immune_cell_clusters_from_12_samples_Related_to_Figure_1
Genes (778): SEC62, SYF2, IFITM3, ITPR1, S100A13, NDUFA5, VAMP8, PGK1, POLR2L, TRIM44, TBL1XR1, NPEPPS, TPT1, CAPZB, CLINT1, CTSD, TMEM9B, SNRPN, AKR1B10, CA2, ATP5PO, TXNDC17, SCPEP1, CRYAB, GPI, ARMCX3, ST3GAL4, PLEKHA1, ADI1, ALKBH7, INSR, SLC17A3, TNFRSF12A, PPIC, GGNBP2, NDUFA1, ACAT1, DDT, CLIP1, CSNK2A1, CHD9, IDH2, CD63, RPL4, ATP1A1, PCBP1, ATRAID, NDUFA10, TSC22D1, TM9SF2, DDX5, DSTN, PARK7, UCHL1, HSPE1, CRIM1, SERF2, EMC7, SLC25A4, KLF6, FXYD2, DNAJC10, RPL13, MICOS10, PKP4, MT-ND4L, SPAG9, WDR83OS, MRPL51, FAM133B, CYCS, BRI3, TOMM7, EPS8, FKBP10, MGST2, COL6A2, NUFIP2, PPARGC1A, S100A11, LMO7, DNAJA1, SQSTM1, ATP13A3, ACO2, IRF2BP2, SAP18, SLPI, NDUFA2, METRNL, ARLN, LAMTOR5, VPS28, FN1, ITGB6, EIF4EBP2, ITPR2, FNIP2, RPS24, MAL2, SPARCL1, BLOC1S1, CD164, KIF21A, NDUFA12, EEF1A1, ARGLU1, PGRMC2, RTL8C, SLIRP, DNAJB6, COX7C, ATP6AP2, UBL3, SERINC1, AURKAIP1, NDFIP1, COX6C, KRT8, NDUFA3, UQCRFS1, NIPSNAP2, RAC1, COA3, PTMA, CPXM2, SET, G0S2, RACK1, SBDS, ATP5F1B, COPS9, AHNAK, BPTF, ATP5F1A, TMSB10, TINAGL1, PNN, HLA-C, LAMP1, NDUFC2, GSTK1, CA12, PAX8, ATP5ME, SNX2, LYPLA1, RRAGD, IGF2BP2, S100A1, CD74, MT-ND3, TLE5, ATP5MF, MT-ND5, COL6A1, SLC5A3, ATP5F1E, ACSL1, SPINT2, PGRMC1, CTDSPL, MAN1A1, RAB3IP, PON2, PPDPF, IFI27, SCARB2, C18orf32, ASPH, ARL6IP5, TRIM2, HNRNPA2B1, ATF4, COX7A2, COX14, PAWR, IFITM2, NDUFA9, NQO1, KPNB1, KGD4, SLC38A2, TMEM213, RPS2, CTSA, OGDHL, CSNK1A1, H3-3A, TMEM258, PIM3, NDUFB6, RPS18, MGP, CD44, UGDH, STRAP, PLCG2, HM13, GSN, VEGFA, VPS29, ATP6V0B, SDHB, PRDX3, MT-ATP6, SPTBN1, WSB1, IMPA2, LAMTOR1, ATP6AP1, MAL, WASL, PCCA, SPCS2, HERPUD1, HLA-F, KIAA1191, BICC1, BCAP31, YWHAE, RETREG1, NAP1L1, TBC1D1, PLXNB2, TXNL4A, COX4I1, MGST3, MYL12A, ATP1B1, CTSZ, KRT18, CHCHD10, FTH1, RAN, CTSB, BICD1, MT-CO2, AFF1, CTTN, TMEM50A, SYPL1, GNAS, EZR, POLD4, CST3, GOLGA8A, FTL, GLRX5, SUMO2, THSD7A, PSMA2, ACSL3, RPL22L1, PSME1, SDHC, CPEB4, FCGRT, LSM3, AKR1C2, MSI2, JUN, PMVK, UBE2B, TMEM219, TUBB4B, LUC7L3, HSD11B2, GDF15, SLC16A7, NNT, PHIP, ESRRA, SLC25A5, C3, CALM1, SERPINB1, CALM3, PLPP3, TTC3, NEDD4L, MRPL41, MPC1, ZFP36L1, ATP6V1G1, OGA, CCNI, CAPNS1, HNRNPU, FUS, PHPT1, FAM120A, CYB5A, VEGFB, ESD, ATP6V0C, OSBPL1A, NDUFB4, YBX3, HADHA, PATJ, TAX1BP1, CD2AP, MRFAP1, MT-ND2, RNH1, HLA-DRA, SRSF11, PDHA1, ATP5MC2, TMEM59, IGF2R, SELENOM, ATP6V1D, ACTG1, ITGA6, RNPC3, NDUFA8, EPCAM, RPL28, GOLGB1, GOLM1, TFCP2L1, DAB2, CD59, UXT, RPS12, TACC1, LDHA, SELENOT, TMEM101, VPS13C, PRRC2C, DUSP1, PRDX2, ASH1L, H2AJ, UQCRC1, SMC3, CDH16, ATP6V1F, SLC18A2, CHPT1, ARHGEF28, KRT19, VDAC1, GAPDH, NDUFC1, CUTA, SOD2, MZT2A, TMEM255A, NDUFB3, PSMB5, FUNDC2, TAF1D, HLA-DPA1, MRPS5, PCMTD1, FKBP1A, SCCPDH, STAT1, CD81, PLAAT3, COX7B, MT-CO3, CYB5R3, EDF1, CNBP, LAMTOR4, UQCRQ, ITM2B, RPL19, HINT1, AKR1C3, APLP2, S100A4, TMBIM6, ATP5MJ, OAZ1, COPRS, FLNA, NCOA7, CAMK2N1, CIRBP, AHNAK2, COX5B, ANKLE2, RDX, KCNJ15, AKR1B1, NABP1, COX7A1, LTBP3, ZBTB38, AK3, TIMP3, TOMM20, NF1, CRYL1, RBCK1, ETFB, MDH2, SNX3, FAM162A, SLC60A2, GSTM3, L1CAM, CYC1, FAT1, SEPTIN7, PHB1, GNG10, MAP1LC3B, RER1, CAV2, BACE2, FABP3, SARAF, UHMK1, DMKN, EIF1B, PRP4K, RBM25, LRPAP1, POMP, MAN2A1, ITGB8, TMEM106C, MRPL34, NDUFB2, COXFA4, RNF213, MYH9, HMGB1, SF3B5, TMBIM4, GADD45A, CALD1, YWHAB, CTSL, NFIB, ANXA11, TRAM1, PAX2, BEX3, NDUFB7, BSG, ANXA2, RPS20, SYNE2, RPS19, UQCRB, NDUFS6, COX17, ITGA3, ARPC1A, NFKBIZ, ABCC3, HACD3, POLR2K, MT-CYB, PDZK1, RPL38, HSPB1, SPPL2A, MT2A, GNG11, DYNC1H1, IL6ST, SELENOW, SFPQ, ECHS1, CDC42, ARL5A, COX6B1, COX8A, PERP, SRRM2, OCIAD1, HSF1, MDH1, RPS3, CBR1, HIPK2, TGOLN2, ELOC, GCC2, METRN, GLRX, POLR2J3, MRPL57, DYNLT3, TBC1D14, SPP1, LGMN, CEBPD, TAOK1, VDAC3, NDUFS3, PNKD, YWHAH, MICOS13, APRT, MIA2, SRI, RAB11A, GUK1, RBM39, UBB, CHCHD2, VMP1, COMMD6, GCNT3, ATP5MK, AQP6, CCND1, PLP2, TPR, REEP5, CELF1, PRCP, NDUFB10, MMP24OS, LGALS1, ATP5F1D, GLS, TIMP1, ATP5IF1, ZNF207, SKP1, NDUFAB1, ATP6V0D2, CHMP3, MT-ND4, RPL36A, RHOA, NDUFA6, POLR1D, BAG1, SMARCE1, CAPZA2, NDUFS7, PSMB1, TSPAN1, NDUFA13, CPD, MAP4, ATP5F1C, ACADM, FIS1, AKR1C1, KLK1, TPI1, RPS13, S100A16, NKTR, HLA-A, LARS1, PHYH, ECI1, RPL21, SLC3A1, MYL12B, RNASEK, CISD1, CD9, ATP5MC3, SEC31A, BOD1L1, UQCR10, HSPA8, MT-ATP8, PSMB8, IER3, ATP5MC1, MPC2, PNISR, BANF1, TSPAN5, IGFBP7, EID1, SRSF10, PSMA7, IVNS1ABP, PRR13, TSPAN4, DEFB1, CYSTM1, SLC35F5, ATP5PF, APOE, ANXA4, UQCRC2, ASAH1, ATP5MG, PFDN5, S100A6, ATP6V1A, BTG1, ARHGAP18, RAB2A, HADHB, ACTB, DECR1, DCBLD2, TMX4, SHTN1, UQCR11, RAB14, APP, CYFIP2, SERPINE2, ATP6V0A4, CKB, TXNRD1, NDUFS2, C12orf75, PLEKHJ1, NDRG1, SCP2, RPL7A, NDUFB1, SMDT1, TMED9, ARL6IP1, RTN3, RAB5C, SDHA, GPNMB, ATP5PB, SERPINA1, ADGRF5, NDUFS4, ATP6V0E1, BST2, KCNJ16, LIMA1, EIF1, PLEKHA5, SH3BGRL, CPNE3, CSTB, JUND, PFKP, ECI2, NDUFB5, CNN3, NPC2, IFI30, DYNC2I1, ACAA2, RCN2, NDUFB8, GSTP1, TEX264, VAMP2, MORF4L1, NDUFS1, TGFB1, RPS21, TMEM123, RPS25, GABARAP, GOLGA4, GNB1, ZNF638, CAMTA1, SUCLG1, SELENOP, PLEKHB2, H3-3B, HLA-DRB1, CLDN1, SRP14, RPLP0, CLDN4, B2M, SLC25A39, NFAT5, GABARAPL2, LRRK2, PKM, EIF3K, ATP5PD, NFE2L1, HLA-B, NDUFV2, GHITM, COX5A, NDUFAF3, NDUFB9, SLC25A3, ISCU, TMEM230, GOLGA3, PEBP1, NPTN, UBE2H, ATOX1, NDUFB11, MYL6, RPL7, CALM2, HSBP1, GNB2, AFDN, RBM47, RCN1, HNRNPK, MOB1B, HLA-DPB1, OSBPL8, OST4, SH3BGRL3, EIF2S3, TUFM, PRDX1, ARF1, PVALB, IMMT, CD46, NUCB2, RPL41, ZRANB2, CLNK, SLC25A6, PRKAR1A, HLA-E, DSG2, GINM1, SCAND1, WIPI2, COL18A1, SPCS1, NPM1, FDX1, PABPC1, GABARAPL1, WDR1, TXN2, TKT, SDCBP, RTN4, TLN1, PSAP, NICOL1, HIGD2A, HOOK1, PTGER3, DHRS7, PTTG1IP, LAMB1, COX7A2L, MT-ND1, TMEM14B, MRPL20, ATP6V1E1, GCSH, PPP2R3A, RPL18A, P4HB, ST13, HSP90AA1, SLC44A1, SEC61B, G3BP1, CLTA, GAS6, TMEM205, TXNIP, WAC, SUB1, REXO2, SRSF1, SDHD, DNAJC3, CACUL1

Column: mmc2.xlsx-BHD-ChRCC_cluster-Dataset_S1_Markers_of_non-immune_cell_clusters_from_12_samples_Related_to_Figure_1
Genes (881): VEGFB, RHOC, BLOC1S1, MRPL13, RAP1GAP, KGD4, LEPROT, JUN, ISCU, NUDT22, PPCS, FIS1, FTL, NAP1L1, DSP, SELENOP, IER2, GNPTG, TEX264, TMEM53, SLC25A5, MUC1, SERINC2, NDUFA2, PIP, SCIN, MRPL40, TWF1, NRDC, PRDX2, MRPL12, POMP, PPP1R14B, PGM1, DHRS7, LGMN, ANKRD29, GNAS, SLC5A3, TMEM223, IVNS1ABP, CNIH4, SOD2, KIF21A, BAG1, SNX6, RNF181, ACSM3, ABHD3, COPE, NDUFAB1, PDIA6, ABRACL, GABARAPL1, MRPL27, UQCRB, SDF2L1, NDUFV1, TTR, VSIG2, VAMP8, NME4, TMEM160, NDUFA7, MSRB2, PPIC, IGFBP7, RETREG1, MT1X, ADGRF5, GTF2I, CYCS, COX7C, DNAJC15, CMC1, TXNL4A, HLA-DRB1, SNRNP25, PTGES2, TMED10, NDUFA9, LSM4, UQCRC2, FKBP1A, CISD3, ERP27, PCMT1, PMVK, RPL30, HLA-DPA1, SRSF7, SLC43A2, MRPL35, COX6C, SNX14, RPSA, HLA-G, KTN1, ATP6V1E1, IFI27L1, MRPS35, UBA52, HNRNPH1, COPS9, HERPUD1, BTG1, PRR15L, ATP6V1G1, SNCA, TMEM233, CYB5R1, ISCA2, TBATA, DDX39B, TPM1, IRF6, PDLIM4, CEL, SMYD2, HSF1, CCNI, PPFIBP1, CAMTA1, METRNL, GGT6, EIF1, YBX3, SPINT2, ECHS1, ATPAF1, DUSP15, N4BP2L2, ATP5PF, CCND1, ATP5MF, HEXA, MTIF3, ASAH1, PNN, OSBPL1A, MRPS16, NDUFB7, CKB, ENO1, PRR13, FABP3, PSMB8, NDUFB11, HNRNPA3, MICOS13, GTF2H5, RAB11FIP1, KRTCAP3, LUC7L3, CCDC28B, SORL1, NUCB2, HLA-E, SMIM5, RDH11, ZCRB1, SELENOW, CIB1, CTSA, TUBB4B, APOE, FH, IFI30, ST3GAL4, ST14, SPARC, KLK1, MTLN, HLA-DMA, RRAGD, CLU, PABPC1, ECHDC3, TMED3, TMBIM4, HSPA5, ARHGAP29, TRAPPC2L, FNBP1L, RHOBTB3, GAA, TMEM213, FAM107B, KIF13B, CLTA, KMT2E, TMC4, CTSZ, MCFD2, SUCLG1, CLN5, PHB1, NIPSNAP2, DYNLT3, SEC11C, SF1, ATP1B1, ATP6V0C, SEPTIN7, JUND, COX6B1, UQCRQ, UQCR10, ACAT1, KRT8, CALR, UBB, ATP5F1E, DDX5, PPDPF, MIF, ABHD14A, U2SURP, UQCRC1, BACE2, CAPN2, COMMD6, BRI3, MRPS34, PLEKHA1, REEP5, GPNMB, TBCA, NDUFB1, PTRHD1, ATP5PO, HMOX2, GTF3C6, MBNL1, SEC11A, CD9, TUBB2A, PCCA, TRMT112, MYDGF, ZDHHC3, ARID1B, NDUFAF4, NDUFB6, MIEN1, ABCC4, ARHGAP18, TUBA1B, ATP6AP2, DMAC1, BCKDHB, NNT, UBE2L6, LGALS3, ZBTB20, CES1, NDUFA5, COA3, NKTR, NDUFAF3, RPS4X, ATP5MK, CHCHD10, SFTPB, TAX1BP1, BCAS4, SLIRP, NDUFA8, CLDN7, MPC2, TNRC6B, ROMO1, HIBCH, LPP, WIPI2, CLCNKB, COQ9, TMEM61, PGAP6, HLA-DPB1, PURA, TUFM, CALD1, GPR143, CITED4, SEMA3C, FOXI1, NDUFS3, PLBD1, CYC1, ATP6V1G3, NDUFA1, ZNF207, RWDD4, NDUFC1, MLEC, HINT1, SLC25A11, CSNK1A1, RPL15, CCDC107, SSBP1, TIMP1, MPC1, C1QBP, PPA2, DNASE1, UQCR11, TSTD1, CCDC68, RBMX, NDUFC2, EZR, NDUFS6, MRPL33, MDH2, HINT2, ATP6V0A4, ARPC3, RSRP1, ITM2B, FUS, MRPL43, IL18, DDRGK1, RCAN2, PLLP, HEBP2, AIFM1, CHCHD1, IAH1, TMEM14C, FCGRT, TMEM126A, SELENBP1, AURKAIP1, CD59, ATOX1, REEP3, IFITM3, TMEM116, GPAA1, IFITM2, ATP5F1C, RPS19, RER1, PTMS, POLR2L, H3-3B, GSTP1, ATP5F1B, NUDT8, HLA-A, CLDN8, PRDX5, AKAP19, NUDT14, FYB2, PHYH, HNRNPA2B1, MT-ATP6, PPARGC1A, GADD45G, VEGFA, TSPO, WSB1, CLIP1, NDUFA10, NDUFS2, MRPL36, RAB25, DDT, EFEMP1, ATRX, SERP1, SPCS1, NDUFA12, HIGD1A, EIF5, COX8A, MRPL16, MPP7, PRRC2C, PLEKHB2, SDHA, PVALB, HLA-F, ID3, NDUFB3, HSPA2, NDUFB5, SEC61B, PLA2G12A, BUD31, ATP6AP1, ANAPC11, DSC2, NEDD8, SRA1, PINK1, COPRS, NQO2, RPS6, SNX2, MYL6, PNKD, MESD, DECR1, SPAG7, MIMS2, GCC2, CPQ, ATP6V1D, LAMP2, KRT18, FOXP1, MRPS24, TSC22D1, RPL5, NT5DC1, CMC2, DST, TAGLN2, HOMER3, ATP5MC3, PDIA3, DPP4, MALSU1, FAM162A, TSPAN1, GLB1, POLE4, FAM24B, CST3, AUH, ATP5IF1, SSR4, ATP5MC1, C12orf57, NDUFB2, GLRX5, DAB2, SOD1, EIF4EBP3, ARHGAP6, ABHD11, EPCAM, ZFP36L2, TMA7, TMEM219, ARGLU1, CALCA, NR0B2, JADE1, CRYAB, UBL3, BOLA3, ZFYVE21, KLK15, SLBP, ATP6V1A, FXYD2, TSPAN33, NDUFA6, CSTB, IRF2BP2, MT2A, ACADS, IDH2, SRSF11, DDIT3, APRT, MRPS28, FAM3B, EMC6, PKIB, APLP2, NHERF1, VIM, RGCC, HAGHL, ORMDL2, CAV2, CPVL, MGST3, CCRL2, PIGP, SLC26A7, CUTA, TM7SF2, PLPP3, UQCRFS1, MT-ND1, LIMS1, MMP24OS, RPL8, NAGLU, DUSP1, EIF3K, KCNK1, MRPS25, PSMA7, OGA, CIAO2A, RPL26, PLEKHJ1, RPL17, CDH1, GOLM1, ZFP36L1, PLOD2, UQCRH, C1orf53, PTS, DSG2, AHNAK, RGS16, QSOX1, TIMM17A, PRADC1, IMMT, GRN, FUNDC2, NDUFA13, NDUFV2, SERTM2, SERF2, G0S2, SLC49A3, ANKRD11, ATP5PB, HSP90AA1, IL6ST, FAM174A, LSM3, GABARAP, GADD45A, FNIP2, PIM3, PRDX6, EDF1, MTSS1, NEXN, C16orf89, TIMP3, IQGAP2, SLC25A3, BSG, GSTO1, HLA-B, CD63, TMEM147, LDHD, GSN, CAMK2N1, GLTP, TXNDC17, TMEM171, MICOS10, ATP6V0E1, IMPA2, NDUFV3, MR1, LGALS1, TOMM7, EIF4A2, PNPLA8, COX5A, SPON2, CR1L, ANTKMT, GABARAPL2, PDCD4, ATRAID, NAXE, RTN4, NFIB, HADHA, TMEM141, COX5B, SRRM2, SLC44A1, PDCD5, LMO7, SYNGR1, AQP6, HNRNPC, GCSH, UGCG, CDV3, HNRNPDL, ASH1L, OAZ1, CRB3, PCBD1, PPIB, HNRNPM, PTMA, ATP5F1A, REX1BD, HACD3, NPC2, TIMM13, CISD1, COX4I1, CEBPD, INSR, CLCNKA, ATP5MC2, RBM25, MRPL15, WDR83OS, FTH1, GSTK1, TPD52L1, CCDC80, COXFA4, H2AJ, TM2D2, VAPA, S100A13, PLAAT4, CHI3L1, MT-CO2, MYL12B, SON, STARD10, BST2, ITGB1BP1, NDUFA11, MT-CO3, SEPTIN2, DYNLT1, UXT, MRPS12, AK1, APOO, UBC, COX7A2L, GMPR, UCHL3, CAPG, PRDX4, PMPCB, JTB, MRPS33, STUB1, DNAJC4, HLA-C, DAPL1, FKBP5, SCP2, KIAA0232, RPS12, ERICH1, GPX4, C15orf61, TSPAN5, NDUFS7, CHCHD2, CPXM2, GULP1, RWDD1, HACL2, LRPAP1, NPEPPS, MDH1, NDUFS4, ISCA1, LMAN1, TMEM106C, MRPS15, SELENOH, ASB9, OCIAD2, ATP5F1D, MANF, HNRNPU, PSMD8, TPST2, VPS13C, TOMM6, EMC7, TMEM208, MUC20, S100A6, XRN2, LGALS3BP, NENF, OTULINL, OGDHL, ATP6V0B, SLC25A4, NDUFB9, PALLD, UQCC2, VMP1, BTG3, PPIA, HIPK2, TMEM238, PDHB, VPS28, TFCP2L1, DPP7, BBLN, FBXO21, EIF4A1, ITGB1, NME2, OCIAD1, YBX1, CRTAC1, BSND, CD24, RPS24, ERP29, ATP6V0D2, COX7A1, SRI, CALM2, SEM1, GOT1, ATP5ME, TMSB10, TESC, FXYD4, SPINT1, HSPA8, DMRT2, NDUFB4, HIGD2A, DYNLL1, UTP20, LMNA, MAL, RNF213, COMTD1, VTI1B, ATP5PD, PDE4DIP, ZRANB2, IFI27, MRPL41, BLVRB, GNG5, CTSD, SDHB, SERINC1, COL6A1, COX7A2, SDCBP2, CYSTM1, CBR1, NDUFS5, HTATIP2, CHMP2A, C18orf32, MRPL51, DLD, TIMM8B, NDRG1, RPL11, PRCP, NUPR1, RAB32, PDHA1, HSBP1, LAMTOR2, NDUFA3, GSTZ1, ATP5MG, LONRF1, PSMD9, NDUFB8, TMED4, USO1, MRPL34, CHD9, SPAG9, VDAC2, ATP6V1F, DNASE2, UBE2M, COMMD1, SLC25A39, GAS6, ZNF91, C12orf75, LIMA1, SPARCL1, COA8, CRIM1, TACC2, CAT, MYO5A, SH3YL1, PNRC1, PFN1, RPL7A, PACSIN2, CKMT2, OST4, CA2, ECI1, RNASEK, TRAPPC5, CHID1, EFHD1, HSP90B1, PLAAT3, COX7B, PSMB6, GPR160, RPS9, ST3GAL6, DDX17, TMEM14B, VDAC1, NDUFS8, PNISR, HADHB, PARK7, MRPS6, FAH, ESD, DNAJC19, PTBP3, HLA-DMB, HSPE1, NFIA, SDHD, CLNK, CD151, NDUFB10, NANS, GLS, GDE1, B2M, SMIM1, SELENOM, RBM39, SMDT1, ARG2, WASHC3, DEFB1, ENPP5, ARL6IP5, RPL36AL, RPL14, LAMTOR4, MAP1LC3B, GHITM, COX14, FUCA2, ECI2, ACTN4, COX20, ALKBH7, FUCA1, ATP5MJ, UBL5, MCRIP2, SNU13, KIAA0040, BPGM, NUPR2, FNDC3B, TAF10, ARL4D, SLC25A6, SVIP, TMEM59, COX6A1, PGP, MRPL54, CAST, RPLP0, COX17, DENND2D, C1orf122

Column: mmc2.xlsx-BHD-HOCT_cluster-Dataset_S1_Markers_of_non-immune_cell_clusters_from_12_samples_Related_to_Figure_1
Genes (912): DDT, CNN3, UQCRQ, GNAS, ATP5F1B, WASF2, DDIT4, C11orf58, UTP20, SAT1, SLC5A3, TMEM9B, UQCR10, TNRC6A, MYL12B, TMEM141, MINDY2, ANKRD12, RPL11, AAK1, MZT2A, TMSB4X, TRIM50, APOE, RPL35, SLC3A1, MTSS1, ATP5PB, SERP1, MARCKS, AK3, ANXA1, NOL7, PABPC1, CYBA, FCGRT, CLN5, DDR1, HSPA9, SERBP1, SIVA1, RPL37, PPP2R1A, MICOS10, BEX3, MPC1, JADE1, ATP6V0E1, GPI, NFKBIA, PDCD5, NIPSNAP2, DCTN3, ZC3H15, KIF21A, TOMM7, RPLP0, MRPS34, PLOD2, MOB1B, SOD1, FKBP1A, CYC1, TMEM106C, PSMB6, BLTP1, XRCC5, CD81, RPS8, CKMT2, LPIN2, GPX3, CLU, TPT1, LRPPRC, EXOSC7, GADD45A, RPL27A, EPAS1, ARLN, POLR2I, GCC2, CAPZA2, ATP6V0B, RPL9, OCIAD2, RRAGD, RPL38, TTR, LTAP1, IGF2R, ARPC2, ANP32B, TMEM176B, UBE2D2, COX7C, ENSA, RHOC, TMEM50A, ABCC4, KLK4, PSMA6, LAMTOR1, VAMP8, ECH1, RPS11, SLC25A4, YWHAZ, PRCP, CD63, RPL34, DUSP6, AFG3L2, RTL8C, DNASE1, ARGLU1, UFC1, SMDT1, ATP5F1C, RAB13, KRT10, FIS1, GULP1, TNRC6B, ITPR2, DSG2, RPL35A, SEC62, IFI30, PLCG2, CIB1, CA2, ATP5MC1, TSPAN5, MT-ND1, SLC25A3, OPTN, PHF3, ATP5MC2, UQCR11, ANAPC11, PRDX4, VDAC1, ACTB, RPL13A, ANXA2, ACACB, ITFG1, DYNLL2, SPP1, SLC4A4, AP2S1, FTH1, CS, RPS27A, HLA-DPB1, MYO10, SRP14, SORL1, MAPRE2, ACAA2, LEPROT, HSBP1, NEDD4L, CD164, HINT1, IFITM2, TCEAL4, DDX17, NDRG1, UBC, PLEKHB2, TPM3, ISCU, SERINC1, RPS23, SOAT1, YWHAQ, GNG11, HNRNPA2B1, SLC44A1, RPS3, RNF7, APP, TPST2, DDX24, ADIRF, MT-ND4, IER2, TPP1, TM4SF1, AP1S2, HECTD1, TMEM205, PDE4D, UBE2V1, PRDX1, BTG1, ATP5MG, ARPP19, ATP5ME, NFE2L1, RPS14, ATP6V0C, RPL4, SELENOH, RPS16, HACD3, OGDH, CHPT1, CDC37, LYPLA1, FGF9, ABCC5, G0S2, ATP6V1H, NEDD8, PIP4P2, UGT8, OGDHL, MGAT1, SEPTIN7, MTX2, DAD1, GABARAPL1, CHMP2A, NDUFA10, SBDS, KLF7, DAPL1, NME7, BZW1, C6orf62, NAP1L1, GLG1, SPARC, CHCHD2, GABARAPL2, CFL1, SLC26A7, C12orf75, RNF213, TACC2, RBM3, TMEM219, METRNL, MT-CYB, ID3, IK, RPS25, RPS15A, LMO7, PPP2R5A, DHRS7, GNAI2, RPL36AL, GOLGB1, NFIB, CTSC, SCPEP1, MAN2A1, SMARCE1, EIF3I, IGFBP4, LAMTOR4, CRTAP, RSL1D1, NAA38, RPL17, SLC25A5, DYNLL1, RSL24D1, PSMB8, ROMO1, ACSS1, OTUD1, RPL22, PTMS, CPT1A, TRIM2, S100A16, EEF1B2, PLPP3, MRPL57, CHMP5, HMGN3, MYH9, IL32, HMGN2, KIAA1191, MAN1A1, ATP1B1, NDUFC1, MT-CO2, EIF3H, MZT2B, MGMT, TMEM33, UACA, RPL10A, EIF5B, PDHA1, LNPEP, HAGHL, SYPL1, TMEM14C, RHOBTB3, IFI27, DUSP23, BST2, NDUFA2, PRELID1, COL6A1, SMIM5, AGL, PCNX4, NDUFB4, KMT2E, NDUFA11, CHCHD10, RSRP1, FGD4, SCAND1, TIMP3, WSB1, C19orf53, CAST, COBLL1, BAG1, SYT13, COX5B, BLOC1S1, SDC4, DSP, RPL32, PPIF, RPS6, ITM2B, BNIP3L, HSD11B2, SRP9, RPL12, ATP6V0A4, ANAPC16, TAGLN2, MAP4, SF3B6, ATP5MC3, WWTR1, ATP6V1D, SNU13, TNFRSF14, PSMD4, MRPS5, IDH3A, WDR1, TBCA, CTSB, ADI1, BTF3, PRKAG2, CBR1, RPL28, CELF2, EIF4A1, SLTM, IDH2, RAP1B, TLE5, LIN7A, RPS13, SLC43A2, DNPH1, LDHA, KRT18, ASAH1, SH3BGRL, MRFAP1, JMJD1C, GUK1, LUC7L3, PSMB7, ST13, SLC40A1, ARID1B, RERE, ZNF431, GSTO1, RHOQ, BDH2, RPL10, EID1, SLC39A13, UBL3, RPS20, RPS24, IMMT, MYDGF, KIDINS220, METTL26, HLA-DRB1, SURF4, TPD52L1, RHOA, VIM, SYF2, EIF2S2, IGFBP7, AHNAK, KLF6, RPL7, SUB1, RPL31, MT-ATP6, PRDX6, DST, SNX29, GPX4, PPARGC1A, PSAP, BOLA3, RPL27, PFKFB2, RBM47, TRMT112, BNIP3, GPRIN3, TRAPPC5, PLIN2, ACP1, TCEA1, RPL18A, RPL8, CLNK, YWHAH, RPL37A, MT-ND3, LARP4, TMPRSS2, HNRNPA1, HEBP2, RAC1, LMNA, HLA-E, RPS27, SEMA3C, RPL36, CD24, COMTD1, FABP3, LY6E, HMGB1, RPLP1, CEBPD, TMT1A, USP22, CD9, TPI1, GPNMB, TRIR, PA2G4, S100A6, COX7B, THSD7A, SUMO2, VEGFA, FXYD2, SDHA, RPL18, RPS2, SELENOW, ATP5IF1, AHCYL1, SOD2, BACE2, NPM1, CTNNA1, NENF, ARPC3, MIF, TOMM5, RNF181, AP2M1, PPIC, ACSL1, EIF4EBP2, MYL12A, MPHOSPH8, EEF1G, CA12, RPS7, HSF1, SERPINB6, TLN1, PPA1, CPVL, ANXA5, UBA52, SRRM2, IFI16, GDI2, RPS3A, PIM3, C12orf57, TMEM101, TEX264, CELF1, TAF1D, SAP18, ITGA6, NSA2, CALR, TPR, RACK1, TBC1D1, MT-ND5, POMP, RAB11FIP1, NME3, MITF, PDXK, TMEM123, TGOLN2, HNRNPDL, OSBPL1A, RPS4X, JUN, UXS1, YBX1, PNN, MRPL52, PGK1, GNS, TGFBR2, CD46, PDZK1IP1, NACA, ZFP36L1, GSTP1, CFDP1, S100A10, LGALS1, ATP5F1A, TMX4, FAM3C, HNRNPU, SPPL2A, ECHS1, CHURC1, H2AZ1, MSN, SNX3, ANKRD9, SSR4, PNRC1, SNRPB, PRKAR1A, APLP2, TNFSF10, ARPC1B, NDUFAF3, CYB5A, BRK1, FOXP1, NOP53, CLIC1, SPTBN1, ARL4D, SLC16A7, RPL5, RETREG1, GSN, TMED7, RPL19, RPS21, DYNLT1, ATP6AP2, EIF3D, GPSM2, CTSD, CPNE3, GPHN, RHOB, INSR, CKB, PTGES3, COL4A4, STT3B, CPXM2, TMEM255A, GSTM3, COL6A2, CALD1, ARMCX3, BSND, HLA-DPA1, DMRT2, RPS12, ATP1A1, ARAP1, GTF3C6, CHL1, FOS, NFIA, H4C3, SEC11C, MGAT4B, RPS10, PPP1R12B, FAM24B, TFCP2L1, RPL3, GOLM1, RPS15, ATP6V1A, PTMA, NPC1, PARK7, YBX3, MET, GAS6, RPL15, BRI3, SCAMP1, RPL14, ELOVL7, PDIA3, UQCRC1, GNA11, STAC2, ACADVL, RPL29, ABCA5, ATP6V0D2, FNBP1L, KIF13B, RASSF6, UBXN1, RPL30, MT2A, BLCAP, IL6ST, ZNF706, DDX18, MT-CO1, TMEM213, MAL, ARL6IP4, YWHAE, RPL24, FAM120A, TSTD1, SQSTM1, MGST1, PTPN3, ESRRA, LGMN, H3-3B, SH3BGRL3, RPS9, PRLR, TMED9, ACAT1, ZNF503, PRDX5, PGRMC2, ATP5PF, LAMB1, HSPB1, CMBL, NDUFA9, GRN, AKAP1, S100A11, CSTB, GPRC5B, PTBP3, HSP90AB1, UQCRC2, DEFB1, RAB40B, TXN, DUSP3, SEM1, ITPR1, SPINT2, ACO2, DARS1, DNAJC8, ATP6AP1, SCIN, PPFIBP1, CD74, ERH, GMPR, RPS19, CD151, PSME1, TBC1D4, DLD, ST6GAL1, SLC25A6, NUPR1, GCSH, LPCAT2, RPLP2, PVALB, NDRG2, CTDSPL, SH3GLB1, HNRNPD, RPS5, PRRC2C, TOP1, EPS8, AQP6, SELENOM, NNT, MYL6, NUCKS1, FNDC3B, PACSIN2, RPL13, HEXB, B2M, FBXW5, CRIP2, HNRNPR, NNMT, TPM1, ANXA11, BSG, STAU1, SSR2, TMEM171, MSI2, KRT8, RBIS, NUCLEOLIN, SLC38A1, RPL7A, OSTC, ST3GAL4, UBB, CGNL1, WDR83OS, SAT2, P4HB, NPTN, CDH16, PFN1, CCND1, SERTM2, RPS27L, CMTM6, PFDN5, RPL21, DDX46, DEK, PPIG, EDF1, SELENOP, PAPOLA, ACSL3, PPP1R14B, ABHD2, CALM1, PFN2, LAMP1, CPEB2, EEIG1, DSTN, PTGER3, TBC1D14, PAIP2, NDUFS2, DNAJC15, KIT, CTSA, RPL36A, UHMK1, PHPT1, HERC1, SLC20A1, CNBP, RPL41, RBM8A, GOT1, HSP90AA1, DYNLT3, FAU, KLHL24, ADH5, SET, DDB1, RAB3IP, DUSP1, PRKAA2, CMTM4, NUDC, ELOB, CLTC, CERT1, HSPD1, LGR4, WASHC4, TSC22D1, DPP4, RABAC1, SRRM1, NPC2, RPS26, SULT1C2, MECOM, GCGR, MT1X, RPL39, KLK1, JUNB, CALM2, GAPDH, CXCL14, HLA-DRA, FUNDC2, S100A13, LAMP2, ARL2BP, SCNN1A, MT-CO3, MBP, IMPDH2, FTL, RHCG, ZNHIT1, SSBP1, RTN4, VDAC2, NDUFS1, NEU1, RPL23, TMEM176A, FOXI1, WIPI2, THRAP3, COL18A1, ARHGAP29, CRIM1, MDH1, TXNIP, CRYAB, EIF3G, DPP7, TUBA1B, AKR1A1, GADD45GIP1, EIF3E, UPP1, TMSB10, MGP, HIPK2, MANF, SLC25A39, ACSL4, ITGB1, JUND, CAMK2N1, DNAJA1, SEC61B, RPL6, PCCA, FNIP2, SACM1L, VKORC1, VMP1, COX7A2, TMBIM6, TIMP1, RPS18, LIMS1, SARAF, RCAN2, DDX5, EEF1D, H3-3A, ZYG11B, PSME2, EIF5A, UBL5, ALDH1A1, CCPG1, SLC18A2, VEGFB, BOD1L1, FDX1, HMGN1, DAB2, ATP6V1G1, ENO1, CPEB4, CYCS, GRB14, RPS29, CYFIP2, ENPP4, RPL26, RPL23A, ADGRG1, CST3, IFITM3, PLEKHJ1, ZDHHC3, ECI1
